Paper: PMC12225940
Gene lists read by software from the paper's tables and supplementary files (Rummagene). Names were converted to human gene symbols, whatever the organism studied; row order is not kept.

Column: mmc1.docx-1-Genes
Genes (21): AMH BMP15 CXCL14 CYP11A1 CYP17A1 CYP19A1 FOS FSHR GDF9 GSDMD HDAC1 HDAC2 IL18 IL1A IL6 JUN LHCGR NLRP3 SIRT1 SIRT6 STAR
